Paper: PMC9136236
Source: Rummagene, which extracts columns of genes from supplementary tables. Genes are given as human symbols even where the study used another organism, and not in the table's order.

Column: Table_1.docx-0-id
Caption: (p < 0.001) were selected as calcium key genes (CKGs) ( Figure 2D and **Supplementary Table 1**)  Click here for additional data file
Genes (35): PTGER3, PRKAA2, LCE1D, GRIN2A, GOT1, SPARC, SYT2, RYR2, SEPTIN5, SLC25A12, CBARP, NAPB, SYT1, PCLO, RAB3A, SNCA, FGF14, CACNG3, SYT10, BEST1, TPH2, TMTC2, PRKCG, RASA4B, RCVRN, RIMS3, CPNE9, PRNP, TRPC5, HCRTR1, SNAP25, CACNB2, KCNMB2, DNM1L, HCRTR2
